Paper: PMC9741635
Gene lists read by software from the paper's tables and supplementary files (Rummagene). Names were converted to human gene symbols, whatever the organism studied; row order is not kept.

Column: 41467_2022_35345_MOESM13_ESM.xlsx-Figure_4a_and_b-nearestGene
Genes (56): RNASET2, RXFP3, TP53, SMC2, IL2RA, LPP, FAP, JDP2, SLC6A17, CUX1, ATP11A, INPP5E, TGM3, CCDC88B, RAC1, KRT5, TICAM1, IKZF4, SLC39A8, TNS3, TRPS1, RCC2, HAL, PPARGC1B, CTLA4, DLGAP4, ANXA9, DRC4, OCA2, CKB, RSBN1, CYP1B1, SCAF1, RGS22, CPVL, HLA-DQA1, FADS2, FOXP1, SOX6, FBRSL1, CLPTM1L, CASP8, BACH2, DSTYK, ZNF365, TYRP1, EXO1, EFEMP2, ATXN2, BCAS4, NOX4, ADGRV1, BNC2, DCST1, EXOC2, LRRC43

Column: 41467_2022_35345_MOESM13_ESM.xlsx-Figure_4c_and_d-nearestGene
Genes (51): ST3GAL3, ATP11A, UBL5, BNC2, KRT5, CTSS, AP3M2, PXK, APOE, GCKR, MLXIPL, SLC39A8, PPARGC1B, OCA2, PDE3B, HAL, ERLIN1, GAB2, FLACC1, CYP1B1, DSTYK, TRPS1, KLHL8, INHBC, IRF4, TNKS, SLC24A4, SLC39A12, ADGRV1, IKZF4, GC, STARD10, MPHOSPH9, EPB41L1, CENPW, FCHO2, MICAL3, PNPLA3, HYKK, IL6R, HLA-DQA1, OASL, DRC4, CDKL1, RCC2, TGM3, MARK3, BACH2, FRMD5, RXFP3, TYR

Column: 41467_2022_Article_35345.nxml--Nearest_gene_s
Genes (12): CKB, IL2RA, ATM, FAM76B, TPCN2, RAB11FIP2, ATXN2, KITLG, SOX6, DSTYK, FBRSL1, ADGRV1

Column: 41467_2022_Article_35345.nxml--Nearest_gene
Genes (13): ADGRV1, MARK3, CDKL1, FRMD5, PABPC4, RAB11FIP2, GCKR, TPCN2, DSTYK, AP3M2, EDN2, GIPC2, GAB2
